Paper: PMC5805780
Gene lists read by software from the paper's tables and supplementary files (Rummagene). Names were converted to human gene symbols, whatever the organism studied; row order is not kept.

Column: 41598_2018_Article_20999.nxml--Gene
Caption: Time PCR System (Applied Biosystems, Life Technologies) and SYBR Green chemistry. Primers (see Table **1**)  Sequences of primers used for qPCR reactionsh18SRNSATF3COX2MMP13MMP12MMP3MMP1MMP10MMP9MMP13 inicMMP12 inicMMP3 inicMMP1 inicMMP10 inicMMP9 inic
Genes (8): MMP12, ATF3, MT-CO2, MMP10, MMP3, MMP9, MMP1, MMP13
